Gene lists read by software from the paper's tables and supplementary files (Rummagene). Names were converted to human gene symbols, whatever the organism studied; row order is not kept.

Genes (777): AANAT, ABCD1, ABHD13, ABHD14A, ABITRAM, ACAD10, ACAD8, ACADSB, ACBD4, ACOT13, ACP1, ACTN3, ADAM15, ADK, ADPRM, AFDN, AFF1, AFG2A, AGPS, AIMP2, AKIP1, ALG11, ANAPC11, ANKIB1, ANKRD24, ANKRD34A, ANKRD49, ANKZF1, ANO6, AP3S1, AP4M1, APEX1, APOM, ARFIP1, ARL6IP6, ARMC10, ARMC6, ARMH1, ARSK, ARV1, ATG13, ATG4A, ATG4B, ATL1, ATM, ATP5F1C, ATRAID, ATXN7, B3GALT6, BABAM2, BAIAP2, BASP1, BBOF1, BBS12, BBS4, BCS1L, BKGD, BLZF1, BORA, BORCS5, BRIX1, BSN, BTBD6, BTD, BTG2, BUD23, BUD31, BYSL, C12orf60, C15orf61, C16orf86, C17orf100, C1orf50, C2orf15, C4orf33, C5orf22, C6orf120, C8G, C9orf43, C9orf85, CAMKMT, CAPZA1, CARF, CATSPERD, CBX3, CBY1, CC2D1A, CCDC102B, CCDC107, CCDC137, CCDC18, CCDC40, CCNK, CCNT2, CCS, CCT2, CDK2, CDS2, CENPO, CENPQ, CEP57L1, CEP63, CES2, CFAP52, CFAP57, CHCHD7, CHIC1, CHMP2B, CHMP5, CIAO1, CISD2, CKS1B, CLCN6, CMSS1, CNST, CNTD1, CNTROB, COL4A2, COL4A3, COQ4, COX4I1, CPS1, CPSF2, CPSF3, CPSF4, CPTP, CREB3L4, CRELD2, CRIPT, CROT, CSNK2B, CSTF1, CTNS, CTU2, CUL4A, CWC27, CXorf58, CYB5D2, CYP4V2, DAP3, DARS2, DBI, DCAF6, DCLRE1B, DCPH1, DCTN5, DDX19A, DDX19B, DDX42, DEMA1, DFFB, DGAT2, DHX38, DIO3, DKK1, DMAC2L, DNAAF1, DNAAF19, DNAAF6, DNAAF8, DNAI1, DNAJB11, DNAJB9, DNAJC24, DNTTIP1, DPCD, DPY19L3, DR1, DRAP1, DRC3, DSE, DTWD1, DTX3L, DYNLL1, EAF1, EAF2, ECE2, EDRF1, EEF1AKMT3, EEF1B2, EFCAB7, EHMT1, EIF2S1, EIF3I, EIF3J, EIF4E2, ELMOD3, ELP2, ELP4, ELP5, EMC6, EME1, EME2, EMG1, ENOPH1, ERBB2, ERLEC1, ERMARD, ERP29, ETFDH, ETFRF1, EWSR1, EXOC3, EXOSC7, FAHD1, FAM149B1, FAM216A, FAM217B, FAM47E, FANCD2, FASTKD2, FBXL15, FBXL8, FBXO24, FBXO36, FBXO44, FBXO45, FCF1, FEN1, FGFR1OP2, FIG4, FIRRM, FLVCR1, FOXA3, FOXL2NB, FOXRED1, FPGT, FTO, FUBP3, FUT8, FYTTD1, FZD10, GALK2, GAS6, GATC, GEN1, GGPS1, GID4, GID8, GLRX5, GMPR2, GNL3, GNPTG, GOLT1B, GPALPP1, GPATCH11, GPN1, GPR137, GPR137C, GPS1, GPSM1, GRK4, GSTCD, GSTO2, GSTZ1, GTF2H1, GTF2H3, GTF2H5, GTPBP3, GTSE1, H2AC13, H2AC20, H2AC8, H2BC15, H2BC26, HADHB, HAGHL, HARS2, HAUS1, HAUS2, HGS, HIGD2A, HMBOX1, HOOK3, HS2ST1, HSCB, HSF1, HSP90B1, HSPA1A, HSPE1, HTT, HYPK, IER2, IFI27L1, IFT122, IGHMBP2, IK, IKBKG, IL10RB, IL17RB, ILK, IMP4, ING2, INHA, INO80E, IQCH, IRAK4, ITPKC, IZUMO4, JKAMP, JRKL, KCNJ2, KCTD16, KCTD2, KDM4D, KHNYN, KIAA0586, KIF15, KIF20A, KIF4A, KIFC2, KLC4, KLHDC3, KLHL7, KMT2E, KTN1, LACC1, LARP7, LIAS, LIPT1, LMLN, LRRC14, LRRC45, LRRC46, LRRC49, LRRC8A, LRRC8C, LRRIQ1, LRSAM1, LRWD1, LSM3, LTB4R, LY6E, LYPLAL1, LYRM1, LYSET, MAD2L1BP, MAF1, MAN1B1, MAP1LC3B, MAPDA, MAPK7, MAPKAPK3, MBD5, MCM4, MCM8, MCPH1, MDH2, MED29, MEPCE, METTL15, METTL23, METTL25, METTL25B, MFAP3, MFSD11, MGAT2, MGME1, MIA2, MIER1, MLH1, MLLT11, MMACHC, MOCS3, MORN2, MORN5, MPHOSPH10, MPST, MRPL30, MRPL32, MRPL37, MRPL40, MRPL49, MRPS11, MRPS12, MRPS18C, MRPS2, MRPS7, MRTO4, MTBP, MTNAP1, MTREX, MTRR, MTTP, MTX1, MVK, MYH7B, NAA15, NAA60, NCAPG, NCAPH2, NDC80, NDE1, NDOR1, NDUFA13, NDUFAF2, NDUFAF3, NDUFAF5, NDUFAF7, NDUFAF8, NDUFB3, NDUFB5, NDUFB9, NDUFS3, NEK11, NF1, NFAT5, NFKBIB, NFKBIL1, NIPAL3, NIPBL, NIT1, NKAPD1, NKIRAS2, NLN, NMNAT1, NMT1, NOC4L, NOP9, NPM1, NR2C2, NSA2, NSMCE2, NSUN3, NUDT1, NUDT16, NUDT22, NUDT4, NUDT4B, NUF2, NUP107, NUP50, NUSAP1, ODR4, OFD1, OGFOD1, OPRL1, ORC3, OXNAD1, OXSM, P2RX6, PAAF1, PAICS, PAK1IP1, PARD6A, PARP2, PARP3, PCBP1, PCNT, PDCD11, PDCD4, PDE3B, PDIA3, PDP1, PEG10, PEX11B, PEX3, PFDN6, PFKM, PGAP2, PGBD4, PHKB, PHOSPHO2, PHRF1, PIGW, PIGX, PJVK, PKIB, PKP4, PLD3, PML, PMM2, PMPCA, PNKD, POFUT1, POLH, POLR1C, POLR1D, POLR1H, POLR2A, POLR2F, POLR3D, POLR3F, POLR3G, POP1, PPCS, PPFIA3, PPHLN1, PPME1, PPP1R7, PPWD1, PQBP1, PRDX6, PRELID1, PRIMPOL, PRKCSH, PRMT7, PRORP, PRPF38A, PRPF4, PRR11, PRR7, PRRG2, PRUNE1, PSCA, PSENEN, PSMB9, PSMC5, PSMD13, PSMD9, PSMG2, PTCD2, PTCD3, PTPA, PXMP2, QRSL1, QTRT2, RAD17, RAD51, RAD51C, RAD9B, RANBP1, RB1, RBM10, RBM15, RBM48, RBM7, RCAN3, RELL2, RGL1, RGP1, RHNO1, RIBC1, RIOK1, RITA1, RMI1, RNASEK, RNF115, RNF121, RNF123, RNF167, RNF185, RNF214, RNF32, RNF5, RNFT2, RNMT, RO60, RPA1, RPL15, RPL26L1, RPL34, RPL35A, RPL7A, RPRD1B, RPS18, RPS27A, RPS28, RPS5, RPS6KB1, RRP1B, RRS1, RSPRY1, RUNDC1, RUSC1, RWDD2A, S100A1, SACM1L, SAFB, SAMD15, SAP30BP, SAP30L, SAXO2, SCNM1, SCOC, SCRN3, SCYL2, SDHA, SDHAF2, SDHD, SEC62, SENP8, SETD5, SETDB2, SFXN2, SFXN3, SHBG, SIPA1L3, SIRAL1, SKP2, SLC12A2, SLC25A27, SLC31A1, SLC35A4, SLC35A5, SLC38A12, SLC38A6, SLC39A7, SLC39A9, SLC3A2, SLC4A2, SLC52A2, SLC66A1, SLC9D1, SLF1, SLIRP, SLX9, SMC4, SMC5, SMCHD1, SMIM19, SNCG, SNRPA, SNRPD3, SNX17, SOCS4, SON, SOWAHC, SP5, SPACA5, SPACA9, SPAG16, SPATA33, SPCS2, SPHK2, SPPL2B, SPRTN, SQSTM1, SRCAP, SRD5A1, SRR, SRRD, SRSF11, SSBP1, SSR4, SSTR5, ST3GAL3, ST3GAL4, STAG3, STK16, STK4, STKLD1, STRADB, STX17, STXBP4, SUGCT, SUPT6H, SURF2, SWI5, SWT1, SZT2, TACC3, TADA2A, TADA2B, TAPBPL, TAS1R1, TATDN3, TBC1D22B, TCEANC2, TCF12, TCF19, TCTA, TECPR2, TERF2IP, THAP6, THNSL1, TIMM21, TIMM29, TIPARP, TMA7, TMEM169, TMEM175, TMEM183A, TMEM198, TMEM208, TMEM253, TMEM38A, TMEM43, TMEM51, TMEM63B, TMEM79, TMTC3, TMUB2, TNFAIP1, TOX4, TPCN1, TRAF7, TRAPPC11, TRAPPC13, TRAPPC2L, TRAPPC4, TRIM13, TRIM32, TRIM39, TRIM46, TRIP13, TRMT13, TRMT44, TSC2, TSEN34, TSEN54, TSNAXIP1, TSPAN4, TSSK3, TTC16, TTC21A, TTC3, TTLL5, TTYH2, U2SURP, UBA5, UBAC2, UBAP2L, UBE2D4, UBFD1, UBN1, UBTD1, UNC50, UNC79, UNK, URB2, UROD, USP20, USP27X, USP35, USP39, USP5, UTP15, UTP4, VMA12, VMAC, VMP1, VPS16, VPS26B, VPS37A, VTI1A, WAC, WDR20, WDR25, WDR3, WDR62, WDR83, WDR93, WRAP53, WSB1, WWC2, XKR9, XRCC4, ZBTB1, ZBTB37, ZBTB49, ZC3H12A, ZCCHC17, ZCCHC9, ZDHHC16, ZEB1, ZFPL1, ZGPAT, ZMYND15, ZNF174, ZNF189, ZNF225, ZNF276, ZNF326, ZNF398, ZNF408, ZNF473, ZNF524, ZNF540, ZNF596, ZNF646, ZNF740, ZNF791, ZNF830, ZNRD2, ZSWIM3, ZWILCH
Column: 1755-8794-6-S1-S5-S2.XLS-table2-Unnamed_5
Caption: located in the bidirectional region were divided into 4 categories, double promoters which included **2**  Additional file 2Table of 1094 bidirectional gene pairs with single peak Rpol II signal and their regulatory regions  Click here for file

Genes (757): AAGAB, AAMP, AARS1, AARSD1, ABCA3, ABHD14B, ABHD17B, ACAA2, ACACA, ACAD11, ACD, ACOT8, ACOX3, ACTMAP, ADAT2, ADH5, AGPAT1, AHI1, AK8, AK9, AKR7A2, ALDH9A1, ALG12, ALG3, ALKBH1, ALKBH4, ALOX12B, ALYREF, ANAPC13, ANKRA2, ANKRD13C, ANKRD18A, ANKS3, ANO8, AP3M1, AP4B1, APBB3, APOO, AREL1, ARFRP1, ARHGAP1, ARID4B, ARL16, ARL3, ARPC5, ASB3, ASPH, ASTE1, ASTN2, ATAD1, ATG12, ATG3, ATG9A, ATP5F1A, ATP5MK, ATP5PD, ATP6V1D, ATP6V1G2, ATP7B, ATPAF2, AURKA, B9D1, BAD, BAG1, BAG6, BCAP31, BOLA3, BOP1, BRAP, BRD8, BRD9, BRF1, BRME1, BTBD7, C11orf68, C11orf71, C18orf32, C19orf47, C19orf73, C1orf174, C21orf58, C22orf23, C2CD3, C2orf68, C2orf76, C4orf46, C6orf52, C9orf78, CAB39L, CAGE1, CASKIN2, CASP3, CBLN3, CCDC121, CCDC122, CCDC127, CCDC148, CCDC163, CCDC191, CCDC47, CCDC51, CCDC59, CCDC78, CCDC82, CCDC87, CCHCR1, CCPG1, CCT6B, CDC26, CDC42SE1, CDC50A, CDCA3, CDCA5, CDK5, CEBPA, CEBPZ, CENPK, CENPL, CEP104, CEP19, CEP290, CEP83, CFAP184, CFAP210, CHCHD4, CHDH, CHEK2, CHMP1A, CHPF, CHTF8, CIAO2B, CIDEB, CINP, CIRSR, CISH, CKAP5, CLASP1, CLHC1, CNOT7, COA3, COA4, COA5, COL4A1, COL4A4, COPS2, COQ8B, COX11, CPEB3, CPSF7, CRAT, CSAD, CSTF3, CTBP1, CTDNEP1, CWC15, CWC25, CXCL16, CYB5R5, CYP39A1, DALRD3, DBP, DCAF16, DCAKD, DCDC1, DCUN1D2, DCUN1D3, DDX24, DDX51, DDX54, DENND2B, DEPDC4, DHFR2, DHRS1, DHX29, DHX57, DIDO1, DLG5, DNAI4, DNAI7, DNAJC27, DNAJC30, DNAJC7, DNAJC9, DPH3, DPM1, DRC10, DRC9, DROSHA, DUSP8, DYNLT2, DZANK1, EARS2, EBNA1BP2, ECD, EFTUD2, EIF2B1, EIF2B4, ELP1, EMC1, EMC7, EMC8, ENKD1, ENKUR, ENTPD5, ENTR1, EOLA2, EPB41L4A, EPM2AIP1, ERCC8, ERG28, ERH, ESF1, EXOC8, EXOSC1, FAM114A2, FAM219A, FAM227B, FASTKD3, FAU, FBXL13, FBXL6, FBXO15, FBXO2, FBXO30, FBXO31, FBXW2, FBXW5, FILIP1L, FIZ1, FKBP15, FOXL2, FOXM1, FOXN3, FTSJ3, G6PD, GAK, GALNS, GART, GBA2, GDAP2, GEMIN4, GFM2, GGA3, GLB1L, GLYR1, GMDS, GOLGA2, GORASP1, GPANK1, GPC2, GPN3, GRB2, GSS, GTPBP2, GUCD1, H2AC15, H2AC25, H2AZ1, H2BC12, H2BC13, H2BC21, HACL1, HADHA, HAGH, HARBI1, HARS1, HDAC3, HDHD5, HDLBP, HEATR5B, HEBP1, HECTD3, HELQ, HIGD2B, HIRA, HIRIP3, HNRNPA2B1, HNRNPDL, HNRNPK, HOXA1, HOXA11, HPD, HPS4, HPS5, HSDL1, HSF2BP, HSP90AA1, HSPA1L, HSPD1, HYCC2, IDH3G, IFT20, IFT80, IKZF5, IMMP1L, INKA2, INPP5K, INTS11, INTS12, INTS13, INTS9, IQCB1, ISG20L2, ITFG1, ITGB1BP1, ITGB3BP, JMJD6, JRK, KARS1, KBTBD4, KCTD21, KDM7A, KIAA0825, KIAA1143, KIF18A, KIN, KMT2C, KPTN, KRIT1, KRTCAP2, KYAT1, L2HGDH, L3HYPDH, LACTB2, LANCL1, LCMT2, LIG4, LIN7C, LMBRD2, LMF2, LNX2, LONP1, LRCH4, LRRC40, LRRC57, LRRIQ3, LSM7, LSS, LTAP1, LYAR, LYSMD1, LZIC, MAFG, MAN2B1, MAP4K3, MAP4K5, MARF1, MBD4, MBLAC2, MBOAT7, MCEE, MCM7, MDH1B, MEA1, MED20, MED22, MED31, MED8, METTL1, METTL18, METTL4, METTL6, MGAT4B, MIF4GD, MIMS1, MINDY1, MIPEP, MITD1, MMAB, MMRN2, MMS19, MMUT, MNX1, MOAP1, MOB3A, MOCS2, MPC2, MPLKIP, MRE11, MRM2, MRPL10, MRPL13, MRPL14, MRPL2, MRPL21, MRPL27, MRPL43, MRPL46, MRPL47, MRPL50, MRPS27, MRPS34, MST1, MTHFR, MTHFSD, MYO19, MYO9A, MZT1, NAT9, NCAPD3, NCBP2, NCKAP5L, NDUFA11, NDUFA2, NDUFA6, NDUFA7, NDUFA8, NDUFB1, NDUFB11, NDUFC1, NDUFS1, NEDD8, NGLY1, NKIRAS1, NME7, NOL9, NOP14, NOP16, NOSIP, NPAT, NSL1, NSUN2, NTHL1, NUDT21, NUDT6, NUFIP1, NUP62CL, NUP98, OBSL1, ODAD3, OIP5, ORC1, ORC4, OSER1, OSGEP, OXLD1, P3H1, PAF1, PALB2, PARP9, PASK, PAXIP1, PBRM1, PCED1A, PCID2, PCNA, PCSK7, PDAP1, PDGFA, PDZD11, PDZD7, PECR, PEX1, PEX11A, PFDN2, PFN2, PFN4, PGAP3, PGAP6, PGM3, PHB2, PIERCE1, PIGF, PIGP, PIH1D2, PITPNB, PLAG1, PLAGL2, PLCD3, PMEL, PMS2, POFUT2, POLDIP2, POLDIP3, POLE, POLE3, POLL, POLR1A, POLR2L, POLR3C, POLR3GL, POMT2, PPAT, PPP1R13B, PPP1R3D, PPP2R3C, PREPL, PRKCQ, PRKDC, PRKRA, PRPF40A, PSD, PSMA1, PSMA2, PSMB8, PSMD10, PSMD5, PSME3IP1, PSMG3, PTCD1, PTGES2, PTRH1, PTRH2, PTRHD1, PUS7L, RAB11FIP2, RAB24, RAB2B, RAB30, RABL2B, RAD1, RANBP10, RANBP3, RARS2, RBKS, RCHY1, RECQL, RECQL4, RECQL5, RETSAT, RFNG, RGS19, RGS5, RHBDD3, RHOA, RIDA, RMND1, RNASEH1, RNF141, RNF166, RNF170, RPGRIP1L, RPL12, RPL18, RPL36AL, RPL4, RPL9, RPLP0, RPS2, RPS25, RPUSD4, RRP8, RRP9, RTN4IP1, RUBCN, RWDD4, RXRB, S100A13, SACK1H, SAFB2, SARS2, SASS6, SAT2, SCARB2, SCLT1, SCO1, SDF2, SDF4, SENP1, SEPSECS, SERAC1, SERINC1, SERINC4, SESN1, SETD2, SETD3, SFT2D1, SGCE, SGTB, SH3BP5L, SH3YL1, SHARPIN, SHC1, SHPK, SIRT2, SIRT3, SIRT6, SKA2, SKIC3, SLC20A2, SLC25A11, SLC35B3, SLC39A1, SLC39A6, SLC5A6, SLC7A6OS, SMC1A, SMC6, SMG5, SMG6, SMIM7, SMYD4, SNRNP40, SNX5, SPAG5, SPIRE1, SPRING1, SREK1IP1, SRP14, SRPRA, SRSF2, SRSF9, ST7L, STOML1, STPG1, STX10, STX18, STX8, STYXL1, SUGP2, SURF1, SURF4, SYMPK, SYNJ1, TAF1D, TAF5L, TAF9, TAP1, TAPT1, TATDN1, TAX1BP3, TBC1D16, TBCCD1, TDP2, TEPSIN, TEX14, TFB2M, THAP10, THAP4, THAP5, THAP8, THBS3, THOC7, THYN1, TIGD1, TIGD4, TIMM17B, TIMM8B, TIMM9, TMCC1, TMED5, TMED8, TMEM116, TMEM127, TMEM129, TMEM150A, TMEM161B, TMEM167A, TMEM186, TMEM203, TMEM217, TMEM234, TMEM258, TMEM53, TMEM59, TMX3, TNFRSF10A, TNPO3, TOLLIP, TOM1L2, TP53, TPR, TPT1, TRADD, TRAK2, TRAM1, TRAPPC1, TRAPPC2, TRIAP1, TRIM23, TRIP12, TRMT10A, TRMT1L, TRMT2A, TRMT5, TRMT6, TRPT1, TRUB2, TSGA10, TSPAN19, TSPYL1, TSR3, TSSK6, TST, TTC13, TTI1, TUBD1, TXNDC16, TXNL4B, U2AF1L4, UBA6, UBE2D3, UBE2M, UBE2O, UBL7, UCHL5, URB1, URGCP, USP2, USP24, VCF1, VMA22, VPS29, VPS52, VPS9D1, VRK3, VWA8, WARS1, WASHC5, WBP11, WDFY3, WDHD1, WDR12, WDR27, WDR46, WDR53, WDR87, WFDC3, WWTR1, XPC, XPO5, XRRA1, YIPF2, YIPF3, YIPF5, YY1AP1, ZBED5, ZBTB25, ZBTB4, ZC3H13, ZCRB1, ZCWPW1, ZDHHC24, ZDHHC3, ZDHHC6, ZFP36L2, ZFTRAF1, ZFYVE28, ZGRF1, ZMYND12, ZNF142, ZNF182, ZNF219, ZNF425, ZNF436, ZNF490, ZNF566, ZNF571, ZNF594, ZNF597, ZNF668, ZNF674, ZNFX1, ZRANB2, ZSCAN30, ZSCAN32, ZZEF1
Column: 1755-8794-6-S1-S5-S2.XLS-table2-Unnamed_11

Genes (191): AAMDC, ABCD1, ACO2, ADAM9, AFG2A, AFMID, AHSA1, AIMP1, AMDHD1, AP4S1, APAF1, APLF, ARHGAP5, ARID4A, ARPC4, ASB7, ATP6V1A, AVL9, BCCIP, BCKDHA, BLOC1S3, BRCC3, BZW2, C19orf44, C8orf44-SGK3, CAMKMT, CAPN15, CAPN7, CBX3, CCDC159, CCT5, CCT6A, CDC40, CDC45, CDCA2, CEP57, CEP95, CHTF18, CNOT9, CNPY4, COA8, COL4A5, CPEB2, CRIM1, CSTF1, CUL4A, DAP3, DBI, DCLRE1B, DDX49, ECE2, EIF2A, EIF3J, EIF5B, ELP5, ENY2, FAAP24, FAM162A, FARS2, FBH1, FRMD6, GANC, GDPGP1, GGPS1, GTF2E1, H2AC11, H2AC12, H2AC6, H2BC14, H2BC17, HMBOX1, HMG20A, HMMR, HNRNPA1, HNRNPH2, HSPA14, ILF3, INVS, ISCA2, ITGA3, ITSN1, KATNIP, KDM1B, KIF1C, KLC4, KNTC1, LIN52, LRRC42, MASTL, MAU2, MBD5, MDH1, MEPCE, MIS12, MLH1, MOSPD2, MPST, MRPL18, MRPL54, MRPS18B, MYO9B, MZT2B, NAA15, NCAPD2, NCDN, NFYA, NHLRC2, NHLRC3, NIF3L1, NOXA1, NSDHL, NUBP2, NUDT2, ORC6, ORMDL2, OSTF1, PAICS, PAK1IP1, PET100, PHF7, PHTF2, PITHD1, PNO1, POLK, PPP1R7, PRDX5, PRICKLE4, PSMG2, PTDSS1, PTK2B, PUSL1, QKI, R3HDM1, RAB22A, RAD51AP1, RASSF7, RBBP4, RDH10, REEP6, REL, RELCH, RER1, RGS9BP, RHPN1, RNF31, RUNDC1, RUVBL2, SDCCAG8, SEC61B, SERPINI1, SF3A2, SF3B3, SHLD2, SHOC2, SLC25A25, SLC39A9, SMCR8, SMG7, SNAP29, SNRNP25, SON, SPATA17, SRR, SS18L1, SYNGR4, TBXAS1, TCF19, THEM6, TIGD5, TMUB2, TMX2, TOGARAM1, TRIM41, TSPAN4, UBE3B, UQCR10, UQCRH, UTP18, UTP4, VEZT, WDR81, XPNPEP3, XRCC6, ZBTB37, ZFP91, ZFYVE21, ZNF143, ZNF277, ZNF408, ZNF576, ZNF664
Column: 1755-8794-6-S1-S5-S1.XLS-table1-Unnamed_5
Caption: simulated bi-peaks and single peaks. Using an FDR ≤ 0.2, the significant ratio ≥ **1**  Additional file 1Table of 249 bidirectional gene pairs with bi-peak RPol II signal and their regulatory regions  Click here for file

Genes (197): AARSD1, ACAP3, ALDH6A1, ALG2, ALG3, ANKMY2, ANKRD16, ANKRD27, AP4B1, APBA3, ARHGAP1, ARID4B, ASF1B, ATPSCKMT, AURKA, BAG5, BAP1, BBIP1, BCAP31, BRCA1, C2orf76, C6orf52, CALR3, CBX5, CCDC38, CCDC92, CCHCR1, CCNL2, CDIPT, CDKN2A, CDNF, CEP170, CEP76, CEP89, CERT1, CETN2, CHTF8, CIB1, COG4, COL4A6, COPE, CRYZL1, CTDNEP1, DCLRE1A, DDX5, DERL2, DESI1, DICER1, DNAAF10, DOCK4, EEF1D, EPM2AIP1, ERH, ERP44, EXD1, EXD3, EXOSC5, FAM76B, FANCB, FBXO48, FERRY3, FGD6, FRS3, FZD4, GART, GLA, GLUD1, GPATCH2, GTF3C1, GYS1, H2AC14, H2AC17, H2AC7, H2BC11, H2BC12, H3C4, HACD2, HAUS8, HIPK2, HNRNPA2B1, HOXA13, IDH1, IFT25, IKBIP, INCA1, INTS9, IRGQ, JUND, KCTD10, KCTD9, KIAA0319L, KIF24, KLHL28, LINS1, LMNTD2, LPXN, LRRC41, LSM5, LYRM4, MBTD1, MED19, MIX23, MORF4L2, MORN1, MRPL2, MRPL51, MTCP1, MTERF3, MVD, MZT2A, NAA50, NAIF1, NDUFC1, NMRK1, NPC2, NUDCD1, NUDCD2, NUDT6, OARD1, OGA, ORC4, PASK, PAXBP1, PCID2, PCSK4, PDCD10, PEAK1, PHF5A, PI4KA, PIGN, PLEKHJ1, POLR2L, POLR3K, PPAT, PPIL3, PPP1R10, PPP3CA, PREPL, PROSER1, PSMA7, PSME2, PSPH, PTGES2, RABL3, RBM26, REV3L, RPL7, RPUSD1, RSF1, RSRC2, SARNP, SEC16A, SERP1, SLC75A1, SMG6, SMPD4, SPSB3, ST13, STRN3, SUGP1, TADA3, TAF6, TBCK, TCP1, TK1, TM2D2, TMEM143, TMEM205, TMEM60, TMEM87A, TOB1, TOP3A, TPMT, TRAPPC6A, TRIM35, TRMT112, TSLIG1, TST, TXNDC9, UFD1, UROS, USP37, VCPIP1, VIPAS39, VPS35, WASF1, WDPCP, XAB2, XRCC3, YME1L1, YY1AP1, ZCWPW1, ZDHHC12, ZMAT5, ZNF436, ZNF561, ZRANB3
Column: 1755-8794-6-S1-S5-S1.XLS-table1-Unnamed_11

Genes (61): ABCD1, ABHD14A, ACP1, ALG11, BAIAP2, BASP1, BTBD6, CCNK, CCT2, CDK2, CHCHD7, CHMP2B, CKS1B, CMSS1, DIO3, FBXL15, GGPS1, GPSM1, GSTO2, HAGHL, HSP90B1, HSPA1A, HTT, HYPK, LYRM1, MFSD11, MRPS2, MTX1, NCAPH2, NDUFA13, NDUFAF3, NF1, NFKBIL1, NIPAL3, NMNAT1, NPM1, P2RX6, PDCD4, PHRF1, POLR3F, PRKCSH, RAD51C, RBM15, RNF123, RPL26L1, RUSC1, SACM1L, SIPA1L3, SLC3A2, SNCG, SNRPD3, SOWAHC, TAPBPL, THNSL1, TNFAIP1, TPCN1, TSEN34, TSEN54, UROD, ZNF473, ZNF646
Column: 1755-8794-6-S1-S5-S5.XLS-stat1_on_right2-Unnamed_5
Caption: [11], with the regulatory regions of four types of promoters (Additional file 3, 4, **5**)  Additional file 5Stat1 binding sites of bidirectional promoters with single peak on the right  Click here for file

Genes (46): ABHD14B, ARID4B, ATP6V1G2, ATP7B, BCAP31, BRF1, CASKIN2, CCDC78, DALRD3, DBP, DCUN1D3, DRC10, DZANK1, ENKUR, FILIP1L, GUCD1, HECTD3, HSPA1L, IFT20, KMT2C, LMF2, LSS, LZIC, MBOAT7, MMRN2, MST1, ODAD3, PAXIP1, PIERCE1, PLAG1, PMEL, POLDIP3, PSD, SERINC4, SETD3, SH3BP5L, SH3YL1, SHC1, STPG1, TEX14, THBS3, TSSK6, VRK3, WDR87, ZNF668, ZNFX1
Column: 1755-8794-6-S1-S5-S5.XLS-stat1_on_right2-Unnamed_11

Genes (251): ABHD13, ACADSB, ADAM15, AFF1, AIMP2, ANO6, AP3S1, APOM, ARL6IP6, ARMH1, ARSK, ARV1, ATG13, ATG4A, ATG4B, ATXN7, BABAM2, BBS4, BCS1L, BKGD, BLZF1, BRIX1, BTG2, BUD31, C9orf43, CAMKMT, CAPZA1, CARF, CCDC102B, CCDC107, CCDC40, CENPQ, CEP63, CISD2, CLCN6, COQ4, CREB3L4, CSNK2B, CSTF1, CTU2, CUL4A, CWC27, CXorf58, DAP3, DCAF6, DDX42, DGAT2, DHX38, DKK1, DNAJB9, DR1, DTWD1, DTX3L, EEF1B2, EFCAB7, EME2, EMG1, ERLEC1, EWSR1, FAM216A, FAM217B, FASTKD2, FBXL8, FBXO24, FBXO36, FIG4, FIRRM, FTO, FUBP3, FZD10, GALK2, GEN1, GMPR2, GNL3, GSTCD, GTF2H3, GTPBP3, H2AC20, H2BC15, H2BC26, HADHB, HARS2, HAUS2, HIGD2A, HSCB, HSPE1, IGHMBP2, IK, IKBKG, IL10RB, IL17RB, INO80E, IQCH, IRAK4, ITPKC, JKAMP, JRKL, KCTD16, KCTD2, KDM4D, KIAA0586, KIF20A, KIF4A, KMT2E, LRRC49, LRRC8A, LRSAM1, LSM3, LYSET, MAF1, MAP1LC3B, MAPDA, MAPKAPK3, MBD5, MCM4, MED29, METTL25B, MFAP3, MGAT2, MGME1, MLLT11, MPHOSPH10, MRPL30, MRPL32, MRPL40, MRPL49, MRPS11, MRPS18C, MTBP, MTNAP1, MTRR, NAA15, NDC80, NDE1, NDUFAF2, NDUFAF3, NDUFAF7, NDUFB3, NDUFB9, NDUFS3, NFAT5, NIPBL, NIT1, NKAPD1, NKIRAS2, NLN, NMT1, NSMCE2, NSUN3, NUF2, NUP107, ODR4, ORC3, OXNAD1, PAAF1, PAK1IP1, PDP1, PEG10, PEX3, PHKB, PML, POLR3G, PPHLN1, PPME1, PQBP1, PRELID1, PRMT7, PRORP, PRPF4, PSMB9, PSMD9, PTPA, PXMP2, RAD17, RANBP1, RB1, RBM7, RIOK1, RMI1, RNASEK, RNF115, RNF121, RNF214, RPL35A, RPS18, RPS27A, RUNDC1, RWDD2A, SDHAF2, SKP2, SLC12A2, SLC35A4, SLC4A2, SLC52A2, SLC9D1, SLF1, SMC4, SMIM19, SNX17, SOCS4, SON, SPHK2, SRD5A1, SRR, SSBP1, STX17, STXBP4, SUGCT, SURF2, SWI5, TADA2A, TATDN3, TCEANC2, TCF12, TCF19, TIMM29, TIPARP, TMEM51, TRAPPC13, TRMT44, TTLL5, U2SURP, UBE2D4, UBFD1, UNC50, UNC79, UNK, USP39, UTP15, VPS16, VTI1A, WDR20, WDR25, WSB1, XKR9, ZCCHC9, ZDHHC16, ZFPL1, ZNF174, ZNF189, ZNF225, ZNF276, ZNF326, ZNF398, ZNF408, ZNF524, ZNF646, ZNF791, ZNRD2, ZSWIM3, ZWILCH
Column: 1755-8794-6-S1-S5-S3.XLS-stat1_in_middle-Unnamed_5
Caption: Gerstein's group [11], with the regulatory regions of four types of promoters (Additional file **3**)  Additional file 3Stat1 binding sites of bidirectional promoters with single peak in the middle  Click here for file

Genes (266): AAGAB, AARSD1, ABCA3, ACAA2, ACACA, ACOT8, ACOX3, ADAT2, ADH5, AHI1, AK9, ANAPC13, ANKRA2, ANKRD13C, ANKRD18A, ANO8, APBB3, APOO, ARHGAP1, ASB3, ASPH, ATAD1, ATG12, ATP5PD, AURKA, BAG6, BRD8, BTBD7, C11orf71, C2CD3, C6orf52, CAGE1, CCDC47, CCDC82, CCHCR1, CCPG1, CDC26, CDC42SE1, CDC50A, CDCA5, CDK5, CEBPZ, CHDH, CHEK2, CISH, CLASP1, CLHC1, COA4, COA5, COPS2, COQ8B, COX11, CPEB3, CPSF7, CRAT, CWC15, DCAKD, DCUN1D2, DHFR2, DLG5, DNAJC7, DNAJC9, DPH3, DRC9, EARS2, EIF2B1, EIF2B4, EPB41L4A, ERCC8, ERG28, EXOSC1, FAM114A2, FAM227B, FASTKD3, FAU, FBXL6, FBXO30, FBXO31, FBXW2, FIZ1, G6PD, GART, GMDS, GOLGA2, GPANK1, GPN3, H2AC15, H2AC25, H2BC21, HADHA, HARBI1, HARS1, HDLBP, HELQ, HIGD2B, HIRA, HIRIP3, HNRNPK, HPD, HSP90AA1, HSPD1, HYCC2, IFT80, IKZF5, INTS12, ISG20L2, ITFG1, ITGB3BP, KBTBD4, KDM7A, KIAA0825, KYAT1, L3HYPDH, LACTB2, LCMT2, LIG4, LIN7C, LMBRD2, LRCH4, LRRC57, MAP4K3, MARF1, MBLAC2, MCEE, MDH1B, METTL18, METTL4, MITD1, MMUT, MNX1, MOAP1, MOCS2, MPC2, MPLKIP, MRPL13, MRPL21, MRPL46, MRPL50, MRPS34, MTHFR, NDUFA2, NDUFA6, NDUFC1, NDUFS1, NEDD8, NME7, NOP16, NSL1, NSUN2, ORC4, OSER1, PAF1, PARP9, PBRM1, PCED1A, PCID2, PCSK7, PDAP1, PDZD11, PFDN2, PGAP6, PGM3, PHB2, PIH1D2, PITPNB, PMS2, POLE, POLE3, POLR3C, PPP1R3D, PPP2R3C, PREPL, PRKDC, PRPF40A, PSMA2, PSMB8, PSMD10, PSMG3, PUS7L, RAB24, RAB30, RAD1, RARS2, RBKS, RGS5, RHBDD3, RNF141, RNF166, RPGRIP1L, RPL12, RPL18, RPL36AL, RPL4, RPS2, SEPSECS, SETD2, SFT2D1, SGCE, SGTB, SHARPIN, SKIC3, SLC20A2, SLC39A1, SLC7A6OS, SMC6, SMG6, SNX5, SPAG5, SREK1IP1, SRP14, ST7L, STOML1, SURF1, TAF1D, TAF9, TAP1, TATDN1, TBC1D16, THAP10, THAP4, THAP5, THOC7, TIMM17B, TIMM9, TMEM150A, TMEM161B, TMEM53, TMEM59, TMX3, TNPO3, TPR, TPT1, TRADD, TRIM23, TRIP12, TRMT2A, TRUB2, TTC13, TXNL4B, UBE2D3, UBL7, URGCP, USP24, VCF1, VPS52, VPS9D1, VWA8, WARS1, WASHC5, WDHD1, WDR12, XPC, YIPF2, YIPF5, YY1AP1, ZBED5, ZC3H13, ZCRB1, ZDHHC6, ZFP36L2, ZNF142, ZNF425, ZNF490, ZNF668, ZRANB2, ZSCAN32
Column: 1755-8794-6-S1-S5-S3.XLS-stat1_in_middle-Unnamed_11

Genes (75): AFMID, AIMP1, AMDHD1, AP4S1, APAF1, ARPC4, ASB7, C8orf44-SGK3, CAPN7, CCT6A, CEP57, CEP95, CNPY4, CRIM1, CSTF1, CUL4A, DAP3, DDX49, EIF2A, ENY2, FBH1, FRMD6, GANC, GDPGP1, GGPS1, GTF2E1, H2AC12, H2AC6, HMMR, HNRNPH2, ILF3, KATNIP, KIF1C, KNTC1, MBD5, MDH1, MZT2B, NAA15, NCAPD2, NHLRC2, NHLRC3, NIF3L1, NOXA1, NUDT2, PAICS, PAK1IP1, POLK, PSMG2, PTDSS1, PTK2B, PUSL1, RER1, RNF31, RUNDC1, SERPINI1, SF3A2, SF3B3, SHLD2, SMCR8, SMG7, SNAP29, SON, SRR, SYNGR4, TCF19, THEM6, TMUB2, TRIM41, UBE3B, UTP18, VEZT, XPNPEP3, ZFYVE21, ZNF277, ZNF408
Column: 1755-8794-6-S1-S5-S4.XLS-table4-Unnamed_5
Caption: group [11], with the regulatory regions of four types of promoters (Additional file 3, **4**)  Additional file 4Stat1 binding sites of bidirectional promoters with bi-peak  Click here for file

Genes (75): AARSD1, ACAP3, ANKRD16, ARHGAP1, ARID4B, AURKA, BRCA1, C6orf52, CCDC38, CCHCR1, CDIPT, CDKN2A, CEP76, CERT1, CIB1, COG4, COPE, DCLRE1A, DDX5, DICER1, DOCK4, EXD3, FAM76B, FGD6, GART, GLA, GLUD1, GTF3C1, H2BC12, HOXA13, IDH1, IKBIP, INCA1, KCTD10, KIF24, LINS1, MBTD1, MORN1, MRPL51, MTERF3, NDUFC1, NUDCD1, NUDCD2, ORC4, PAXBP1, PCID2, PDCD10, PI4KA, PLEKHJ1, PPAT, PPIL3, PROSER1, PSME2, PSPH, RABL3, RSRC2, SERP1, SMG6, SMPD4, ST13, STRN3, TADA3, TAF6, TBCK, TK1, TMEM143, TMEM87A, TOB1, TOP3A, TRIM35, VCPIP1, WDPCP, XRCC3, YY1AP1, ZDHHC12
Column: 1755-8794-6-S1-S5-S4.XLS-table4-Unnamed_11
Caption: group [11], with the regulatory regions of four types of promoters (Additional file 3, **4**)  Additional file 4Stat1 binding sites of bidirectional promoters with bi-peak  Click here for file

Genes (69): ACTN3, ANKRD24, ATL1, C8G, CBX3, CDS2, CFAP52, CPS1, CREB3L4, DNAAF19, DNAAF6, DNAI1, DPY19L3, DRAP1, DRC3, FOXA3, FYTTD1, GPR137C, HOOK3, HS2ST1, ING2, IZUMO4, KIFC2, KLC4, KLHL7, LACC1, LRRC45, LRSAM1, MOCS3, NR2C2, NUDT1, NUP50, PAICS, PCNT, PEG10, PNKD, POP1, PPFIA3, PQBP1, PRR11, PRR7, PRRG2, PSCA, RAD17, RGL1, RIBC1, RNF5, RNFT2, RPL15, S100A1, SETD5, SP5, SPACA5, STAG3, STKLD1, TAS1R1, TMEM38A, TMEM63B, TMUB2, TRAF7, TRIM46, TSNAXIP1, TSPAN4, TTYH2, UBTD1, USP27X, VMAC, WRAP53, ZBTB1
Column: 1755-8794-6-S1-S5-S6.XLS-stat1_on_left2-Unnamed_5
Caption: the regulatory regions of four types of promoters (Additional file 3, 4, 5 and **6**)  Additional file 6Stat1 binding sites of bidirectional promoters with single peak on the left  Click here for file

Genes (61): AAMP, AGPAT1, ARPC5, C11orf68, C19orf73, C21orf58, CCDC122, CEBPA, COPS2, CWC25, DPM1, EFTUD2, FAM219A, FBXW5, GPC2, GRB2, HNRNPA2B1, JRK, KRTCAP2, LANCL1, MAP4K5, MMS19, MOB3A, MRM2, MRPL14, MRPL2, NDUFA11, NKIRAS1, NOL9, NOSIP, NUP62CL, PCNA, POLR2L, PPAT, RANBP10, RIDA, RNF170, RPL12, RUBCN, S100A13, SGCE, SIRT6, SKA2, SLC39A1, SMC1A, SMIM7, SPRING1, STX8, SURF4, SYMPK, TAF9, TIMM17B, TMEM59, TOM1L2, TP53, TXNDC16, ZBTB25, ZDHHC24, ZFTRAF1, ZFYVE28, ZNF182
Column: 1755-8794-6-S1-S5-S6.XLS-stat1_on_left2-Unnamed_11

Paper: PMC3552671
